Paper: PMC7755199
Source: Rummagene, which extracts columns of genes from supplementary tables. Genes are given as human symbols even where the study used another organism, and not in the table's order.

Column: pone.0243967.s001.xlsx-AK_zum_Koppeln-Zusammenstellung_Antikörper_für_eigene_Kopplungen
Caption: (XLSX)  Click here for additional data file
Genes (5): CXCL13 CXCL8 IL21 IL22 IL3
